Paper: PMC3040731
Gene lists read by software from the paper's tables and supplementary files (Rummagene). Names were converted to human gene symbols, whatever the organism studied; row order is not kept.

Column: 1471-2164-12-89.nxml--Gene
Caption: regions correlated with PD case/control status at a genome-wide significance level of 3.42 × **1**  Summary of discovery and replication resultsTSC22D2GAKANKRD15FAM46ANGLY1IL4R, IL21RSYN3KRT20
Genes (7): GAK KANK1 KRT20 NGLY1 SYN3 TENT5A TSC22D2
